Source: Rummagene, which extracts columns of genes from supplementary tables. Genes are given as human symbols even where the study used another organism, and not in the table's order.

Genes (27): IDH1 EZH2 KIT NRAS WT1 DNMT3A PHF6 MPL STAG2 KRAS ZRSR2 CALR IDH2 CBL NPM1 U2AF1 TET2 SETBP1 TP53 ASXL1 FLT3 JAK2 SF3B1 BCOR CSF3R SRSF2 RUNX1
Column: BNEO_NEO-2025-000943-mmc2.xlsx-Table_S1-Table_S1_List_of_shared_gene_panels_across_centers_of_the_discovery_and_validation_cohorts

Genes (28): PTPN11 TET2 BCOR RUNX1 TP53 U2AF1 JAK2 NRAS ETV6 SETBP1 MPL FLT3 SRSF2 IDH1 SF3B1 IDH2 CUX1 WT1 CBL PHF6 KIT CALR ASXL1 DNMT3A STAG2 ZRSR2 KRAS EZH2
Column: BNEO_NEO-2025-000943-mmc2.xlsx-Table_S1-Unnamed_2

Genes (34): RAD21 ASXL1 WT1 CBL EZH2 TET2 BCOR IDH1 CSF3R STAG1 SRSF2 U2AF1 KRAS IDH2 ETV6 STAG2 MPL GATA2 SETBP1 BRAF JAK2 SF3B1 RUNX1 CEBPA ZRSR2 TP53 KDM6A DNMT3A KIT PHF6 RIT1 NRAS BCORL1 PTPN11
Column: BNEO_NEO-2025-000943-mmc2.xlsx-Table_S1-Unnamed_4

Genes (21): IDH1 BCOR TP53 FLT3 JAK2 U2AF1 RUNX1 SRSF2 DNMT3A ASXL1 SF3B1 STAG2 NRAS EZH2 NPM1 PHF6 KIT KRAS ZRSR2 SETBP1 CBL
Column: BNEO_NEO-2025-000943-mmc2.xlsx-Table_S3-Table_S3_TET2_dominant-hit_VAF_distribution_by_each_co-mutation_TET2-mutated_patients_only_n_433

Paper: PMC13681982
